Paper: PMC8605872
Source: Rummagene, which extracts columns of genes from supplementary tables. Genes are given as human symbols even where the study used another organism, and not in the table's order.

Column: ijgm-14-8341.nxml--Gene_Symbol
Caption: 10 hub genes were associated with PMO with different inference scores and reference counts (**Table 3**)  The Hub Genes Associated with Postmenopausal Osteoporosis in CTDCCT5SRP72EIF5RPS9RPL27CCT4EXOSC2RPL39PSMA1RPLP0
Genes (10): CCT4, CCT5, EIF5, EXOSC2, PSMA1, RPL27, RPL39, RPLP0, RPS9, SRP72
